Gene lists read by software from the paper's tables and supplementary files (Rummagene). Names were converted to human gene symbols, whatever the organism studied; row order is not kept.

Genes (967): DDX41, UBE2D2, NUP88, SLC25A10, HTRA2, STEAP3, IRF7, PEX39, FAM120AOS, RANBP9, TADA2B, COPG2, PPP2R3B, PTDSS2, ZNRF1, CTBP1, TPGS1, LRWD1, ARPP21, ZNF16, KXD1, TUBG1, GNAS, SLC39A1, PRKACA, ASPSCR1, ZNF696, TECPR1, GNB2, BBLN, SLC6A6, USP35, SMG9, ADRM1, EXOSC5, PODXL2, FEN1, LRRC38, POLR3H, LRFN4, PPM1G, MACROH2A1, ZGPAT, FOXK2, SUGP1, UCHL1, VCP, NSFL1C, GSR, USB1, MYADML2, TRMT61A, ZBTB47, MVB12A, SLC66A2, CDK11B, SDF4, YIPF3, EIF3I, NMT1, POLD1, ATP13A2, MAGED1, RUVBL2, C6orf62, PEMT, RAC1, EIF5A, NUTM2B, SH3GLB2, GRK2, SSRP1, ABCA3, ALAD, MAGED2, CAMTA2, RHOT2, ARMC6, NFKBIE, ANO8, USP5, EXOC3, ABCA2, GNPTG, TCF3, ASAP3, HMCES, ATG7, EEF1A2, POLRMT, SPDYE3, ZDHHC5, EID2, H2AJ, UBE2R2, TMEM102, CHAF1A, MTSS2, RNF220, TBL3, KIZ, PLXNA1, CPSF4, UIMC1, DOHH, CORO6, GTPBP2, KCTD2, PIGQ, ZER1, AP2S1, AGAP3, EVPL, RABGGTA, GLTP, PLA2G4F, ADCK5, DVL3, SARAF, CARS1, RUVBL1, BAG6, ABHD16B, MARCHF9, GPR107, PPP6R2, PSMC4, ME1, ARMC5, DPP9, TRIM41, PLCD3, PLBD2, MYOD1, BAP1, APLN, TMBIM1, CHRND, MED26, R3HCC1, CUL7, DCPS, BSG, FAAP20, TOR1B, NOMO1, GTPBP3, PPP1CA, PIGT, SLC35A2, TOP2B, ZNF213, ARRDC1, ESRRB, GART, CSNK2B, CTU1, CACNB1, SLC25A44, TSEN34, EFCAB14, CCZ1B, SMOC1, RGL2, H2AX, INAFM2, AKT1, HDGF, IRAK2, HGS, TIGD7, ZDHHC1, WSCD1, MPV17L2, WNK2, RGMA, ALG12, IL13RA1, MVK, TNIP1, CHRNB1, SERPINF1, TBC1D22A, MAP3K7, YY1, NRBP1, DGCR8, DAXX, NOC4L, CNPPD1, CHMP1A, UCK1, KCTD5, ZNF581, TMEM222, FAM222B, GRAMD1A, HMG20B, SMS, TCF25, DGKQ, CDKN2D, RFC2, RAB40B, SPSB3, SQOR, CACNG1, BRD9, C12orf43, AMFR, ASB13, DBNDD1, DENND1A, RNF167, MSRA, STK25, YDJC, SLC25A15, OGFR, GNA11, CHP1, SNAI3, SLC4A2, ANKRD9, HDGFL2, YIPF2, SHMT2, FBXO31, MCAT, ZFPL1, LSS, PSMC5, HNRNPF, PPP1R37, CAPN1, BUD23, DHX34, JMJD8, RIPOR1, PLIN3, NES, UBAP1, EFTUD2, PDLIM7, BECN1, ASS1, SH3RF3, CSNK1D, OTUB1, ANXA11, H2AC19, IGHMBP2, HNRNPCL1, DMWD, MAPKAPK3, OGFOD3, GPR137, DDR1, SPINDOC, INPP5K, EFL1, EXOC7, NAPRT, ATP6V0E2, ATP6V0C, DMPK, MYG1, MBD2, ALDH3A2, MROH1, SREBF2, FAAP100, TOLLIP, RAPGEF1, FAM204A, PUF60, TMEM18, MED16, MICU1, RALGAPA2, HMGN2, PRR16, CRELD1, DYRK1B, AHCY, NUPR1, CCDC137, FRZB, MTG2, PHF19, HS1BP3, COBL, HSD17B8, PA2G4, ZFPM1, POMGNT2, DMTN, NAA60, VIPR2, TBC1D25, ADAMTSL4, FIBP, ZFAND2B, PHETA1, RTL8B, MIER2, BBS4, R3HDM4, ARMC7, JOSD2, P3H4, FOXO6, STX4, ZNF787, THAP7, DFFA, CRTAP, TAF9B, FAM234A, INSYN1, SCN1B, F8A1, POLR3E, FURIN, SEPTIN9, ZBTB17, WDR5, BLCAP, PBLD, ATXN7L3, RNF166, GPS2, RER1, BMERB1, SLC22A23, SURF6, ATP9A, STK11, C6orf120, RABL6, RCC1, PGAM5, NHEJ1, TEAD3, BOP1, RIN1, C8orf82, FTSJ1, RNF20, ARF6, PRPF31, LRFN3, SH3GLB1, APEX2, APRT, FIZ1, KIF1C, EMD, SLC2A5, CNTFR, BCAR3, TMEM131L, ATP6AP1, RBCK1, PDIA6, ASMTL, MCRIP1, DHX30, MAD1L1, VPS26C, UXS1, ZBTB7A, UBE2Q1, WIPI2, PLAAT3, HACL2, COQ4, ZNF865, APBA3, SLC10A3, NCDN, YKT6, FAM50A, WDR74, TAF10, DNAJC5, CSNK2A2, PCGF6, STN1, ZNHIT2, CCT6B, AARS2, NFKBIB, HK1, PRUNE2, DDX54, FLOT2, ENTREP3, BCL2L13, RMND5B, PUSL1, EXOC4, PEX5, NOMO2, JMJD4, EHBP1L1, PTOV1, DGKG, CSTB, NNMT, SLC35E4, HRC, PAFAH1B3, ANXA7, MMP15, DDN, FN3K, RXYLT1, ZDHHC24, POLD2, LHPP, SELENON, PROB1, RFFL, KLC2, MLF2, ARSG, ABLIM2, YIF1A, STOML1, TBC1D10B, FAM53B, CSTPP1, DTNB, APOM, AKT1S1, TMED2, VPS26B, DHRS7, ZNF598, MYH14, DAGLA, PHAF1, NCKAP5L, MED24, CHST10, SZRD1, TBC1D17, DNASE1L1, SLC35A4, SLC38A12, ANAPC2, POFUT1, WSB2, FANCE, DYNC2I1, FBXW5, IMPDH2, F8A3, ARFRP1, SLC35C1, PPP4C, PEDS1, GDF11, CTDP1, FZD9, KCNJ11, TRIM39, PNPLA6, SGSM2, TNS3, GSE1, MPPE1, RIOX2, ADPRS, COPS7A, VOPP1, CCNF, PTK2B, IPO4, ATG9A, AGT, AACS, MVD, ALG3, CHST12, RIMKLA, AAMP, TSC2, CEP131, MYBBP1A, DEDD, ABCD1, RALBP1, VARS1, DOK5, CLPTM1, ADCK2, TESK1, EEF2KMT, SDF2L1, CLN6, AGPAT2, PNKP, MSX2, AP1M1, DNAJC2, SLC39A3, VPS28, YARS1, LYRM9, C6orf47, GRAMD1B, SBF1, TP53I13, CITED4, EIF3C, C11orf68, EEF2, GPATCH4, PBX2, TTLL12, SERINC2, AP1B1, DYSF, MIIP, IPO13, ACTR1A, SREBF1, JSRP1, LENG1, MANEAL, TMCO4, TMEM161A, LSM12, TSSC4, HM13, NOP53, ARL8A, JPT2, KIAA1143, COMT, GRN, NOC2L, TCEAL4, MUS81, RBM42, ADCY2, TMEM259, PLEKHM2, GFUS, NFKBIL1, HDAC3, HAPSTR1, LRPAP1, YBEY, NOA1, CIZ1, SLC48A1, GINS2, LYNX1, KMT5A, ADPRH, ST6GALNAC4, B3GALT6, CSK, TRPC4AP, DTD1, PAK6, RHBDF2, KHDRBS3, SH2B2, DCLRE1A, TBCB, KREMEN1, ADISSP, AREL1, RNPEPL1, EPS15L1, DDAH1, CAMK2D, CYRIB, LLGL1, PPP2R1A, RNF31, MED27, ZNRF2, RNF215, FAM120A, MCU, SET, LYPLA2, PTP4A2, GPC1, PIK3R2, CDK11A, DEAF1, PIM3, DNAJB2, PRKACG, KLHL30, IMPACT, NPLOC4, TALDO1, RNH1, INTS15, ANKRD13B, R3HDM2, SLC43A2, LRP3, RHBDD3, ZNF593, SNPH, PPP1R3F, CYP11A1, NCLN, ZNF185, MMS19, ZRSR2, FTSJ3, POMGNT1, TELO2, EEFSEC, PEX16, PWWP2B, ERBB2, GRINA, SPATA20, SGCA, WASHC5, KLC1, DNAJB12, SMYD5, DYNC2I2, SPATS2L, SLX9, RIC8A, JPT1, MLLT1, ALDH9A1, ANXA6, VAC14, MAP4K4, CENPB, MARK3, SMARCB1, PDAP1, SLC44A2, RAB1B, CARM1, KCNMA1, MICALL1, PDF, ATAD3C, DECR2, PC, SLC27A4, NF2, INTS11, PKNOX2, CC2D1A, RAB11FIP3, DUSP29, EIF3D, GAS6, DGAT1, TRIM72, SNX12, LMNB2, AAR2, MAZ, PICK1, GNPDA2, NLE1, CTU2, EBNA1BP2, SNAP29, PPDPF, NINJ2, PYCR3, NUDT14, FBL, PPP2R5D, MTCH1, SGCD, LRRC56, FLOT1, GBP2, QSOX1, SMG5, PRKAR1B, CACFD1, GAA, DCTD, SCRIB, RHOBTB2, EIF5AL1, GSS, GBE1, FHIP2B, RNASEH1, CACTIN, SMPD1, B4GALT7, RING1, WDR70, CAPNS1, TPD52L2, HOMER3, FPGS, BIN1, F8A2, TRAF3, NR1H2, SLC35E1, ZNF444, DAZAP1, SARS2, TSPAN7, DNM2, PTP4A3, ZNF496, ZNF219, PPP1R11, EML2, AP2M1, EIF3CL, HECTD3, TRABD, PLA2G4C, WRAP73, SNAP47, H2AC6, H2BC21, CDH15, MLLT11, TADA3, NHLRC1, TYW1, TAF6L, APH1A, TRAF2, TMEM184A, LMO2, TSEN54, DALRD3, SRF, GALNT2, PEPD, LNP1, PADI2, EPN1, PEX10, PDCD2L, ANKRD33B, MYOM3, DVL2, CDKN2B, TUBA4A, IPO7, ERCC2, PYM1, MEF2C, CADM4, H2AC18, NFE2L1, ENDOV, EHD1, ZNF524, FLRT2, SART1, RFNG, ZBTB7B, TUBA4B, NDST1, ABCB10, PABPC4, ABCG1, CHML, PSMD2, CFAP263, ACD, SNAPC2, IQSEC2, SCX, UBXN6, DDX19B, ENTPD6, CTNNBL1, MAP2K5, AP2A1, POLR1E, PACSIN3, PACS2, RNF10, GET4, TTC9, MAP7D1, GPAA1, STK24, DRG2, SYNC, SURF2, DDA1, SIAH2, SNRPB, ZNF428, GDI2, SETD6, POMT2, MBD1, SMARCA4, TYW1B, CLCN7, PTRH1, ATP6V0D1, LARGE1, SCARB2, SENP3, ULK3, MCOLN1, MAD2L2, SPNS1, UBTD1, IL17RC, TCEAL3, GMPPA, PTDSS1, ARSB, SSBP4, FLYWCH1, SIL1, MAPK8IP1, INAFM1, SYNGR2, SIRT6, RNF19B, GMPPB, TCEA2, NOMO3, ARHGEF37, RRP7A, SLC40A1, NACC1, STK40, CYB5R3, MMP24OS, CRTC1, CSNK1G2, TPRN, PRKCSH, ZBTB22, CTSA, PSMB2, EVI5L, TMEM25, TKFC, CDK5, NEURL4, RNPS1, DHX37, EIF2B2, UBXN2B, DDRGK1, ELK1, WDR25, CD320, MOSPD3, ABCB6, GNB1L, INHBB, HPS1, ZNF197, PORCN, MAPRE3, SAMD1, DYNC1I1, KATNB1, TEDC1, ASRGL1, CACNG6, GPC4, TMEM177, NAPA, CFAP410, DUS1L, SLC24A3, SLC39A13, RHBDD2, MARK4, MAPT, RABEP2, ILF3, GGA1, ABCF2, PREB, NELFB, ARF1, RETREG2, CDK2AP2, OPA3, DBNDD2, TRAPPC1, CD2BP2, UNG, SND1, GSK3A, PHLDA3, CHID1, ZNF628, CERS1, RAB11B, MBD5, CYREN, ZNF414, AKR1A1, RPS6KA4, DPP7, ANO10, NUCB1, C1orf216, FAM89B, TOGARAM2, PACS1, ENTR1, ABCB8, ATP1B4, LIN54, DKC1, NCAPH2, DNAAF5, CDH13, RPUSD1, AP3B1, INPPL1, TEX261, ATOSB, G6PC3, IQCE, ZNF703, DNAJC30, DNTTIP1, CREB3, KATNAL1, DDOST, TBC1D9B, CCR10, KCNT1, SLBP, ALDH1B1, ESS2, CENPH, AGFG2, PSMD3, ZNF362, BORCS5, PAK4, MTA1, PRMT1, TOM1, TNFAIP1, ITPK1, CAMK2B, ZNRD2, GLT1D1, ZC2HC1C, SNX8
Column: aging-12-102653-s004..xlsx-M3-Corresponding_approved_gene_symbol
Caption: muscle (Figure 1). Lists of all genes comprising each module can be viewed in **Supplementary Table 1**

Genes (968): MMS19, PSMD3, GPC4, CTU1, SCN1B, SARS2, DTD1, STK11, ZDHHC1, SLBP, MTSS2, SGSM2, CLCN7, FTSJ1, SSBP4, ABCA2, PPP4C, MVB12A, EHD1, RNF220, CREB3, YKT6, PEPD, IQCE, MAGED1, COQ4, JPT1, ZNRF2, PEX10, STOML1, FAM120A, TYW1B, BLCAP, CACTIN, TMEM102, CDK2AP2, TRIM72, ANKRD33B, APRT, MICU1, MLF2, CSNK1G2, GALNT2, PEX39, PEX16, DCTD, CAMK2D, R3HCC1, TSSC4, TPGS1, FAAP100, TADA3, ERBB2, CDH15, LHPP, MBD2, NDST1, GINS2, ABCB8, CENPH, SMPD1, SURF2, SMARCB1, ZBTB22, FBXO31, ATAD3C, NINJ2, MLLT11, R3HDM2, COPS7A, R3HDM4, ANXA6, PAK6, TEDC1, ZGPAT, BECN1, IRF7, ZNF865, ZNF213, SLC48A1, IPO4, DDAH1, MSRA, FLYWCH1, UXS1, STX4, SNAPC2, RAC1, SNAP29, INAFM2, ERCC2, RHBDD3, ZNF628, KIF1C, CTSA, CDH13, MROH1, CUL7, PYM1, DEAF1, SPATA20, ZDHHC24, PIM3, ALG3, SND1, YDJC, DHRS7, GRN, YIPF2, SERPINF1, PUSL1, UCHL1, MEF2C, RABEP2, EVI5L, UBXN2B, KLC1, ALDH9A1, RIMKLA, SPATS2L, BMERB1, SLC10A3, CACNG1, GLTP, RALBP1, PACS1, NOP53, TBC1D17, EIF5AL1, MIER2, CCDC137, SMYD5, PRMT1, CHID1, ADPRH, EBNA1BP2, AARS2, DHX30, WSB2, DECR2, SNRPB, KLC2, DDRGK1, ARHGEF37, STK40, POMGNT1, RABGGTA, EEF2KMT, USP35, TMEM222, UBAP1, CCR10, MARCHF9, RAB11FIP3, EEF2, ATXN7L3, YBEY, FHIP2B, DOK5, IRAK2, DFFA, PNPLA6, SCX, ARFRP1, ZNF703, VAC14, RAPGEF1, SERINC2, ZBTB7A, PSMC5, MBD5, DDX41, GDF11, ARMC7, UNG, NMT1, DAZAP1, UCK1, ANKRD9, ATP6V0E2, PPP1R3F, CHRNB1, GSR, LRRC56, SREBF2, ACTR1A, ADCK5, DENND1A, MAD2L2, EXOSC5, IGHMBP2, LRP3, WDR5, FOXK2, NLE1, TYW1, RBM42, AKT1S1, SPINDOC, EVPL, TUBA4A, POLRMT, PLEKHM2, GNB1L, PDAP1, GPS2, GNAS, C6orf47, INPP5K, GRAMD1B, PROB1, RFFL, TRAF2, RNF166, EPS15L1, TMED2, FBL, SBF1, ADAMTSL4, NOC4L, TMBIM1, TMEM18, FLRT2, DYRK1B, B4GALT7, PAK4, MYG1, SCARB2, VPS26B, DNAAF5, DNAJC2, GPC1, DUS1L, KHDRBS3, POMGNT2, RHOT2, BBS4, RTL8B, SMARCA4, YARS1, ATG7, RABL6, NR1H2, GNB2, ASAP3, BOP1, DVL3, PTDSS1, ATP6V0D1, DMTN, BCAR3, AP2M1, PEDS1, CSTB, SPSB3, PTP4A2, TOM1, SLC66A2, FURIN, CSNK2B, TMEM184A, DDA1, ZNF219, NFE2L1, VPS28, FAM204A, MED26, ABLIM2, KREMEN1, CERS1, CHP1, RPS6KA4, PWWP2B, PPDPF, RNPS1, COBL, KCNT1, CNPPD1, TELO2, DGKG, APBA3, HGS, CTU2, POFUT1, MMP15, ASMTL, ZDHHC5, AP2S1, TEAD3, LYNX1, ADRM1, SRF, PTRH1, CTDP1, HAPSTR1, VIPR2, SLC44A2, WDR25, TECPR1, CSK, NACC1, BSG, FIBP, PIK3R2, ALAD, DBNDD2, AAMP, FTSJ3, SPDYE3, H2BC21, SMOC1, SLC35A4, IMPDH2, PLBD2, DEDD, SNAI3, INPPL1, CRTAP, VOPP1, NFKBIB, EPN1, LYPLA2, MBD1, STEAP3, ZC2HC1C, SH3RF3, THAP7, IQSEC2, YIF1A, PRKCSH, PLCD3, FAM53B, RAB40B, POLR3E, RNPEPL1, ZNF593, BAP1, CRELD1, LRFN4, OGFR, GNA11, CIZ1, JMJD4, CDK11B, PKNOX2, JPT2, CACNB1, TBC1D22A, SCRIB, CLPTM1, DPP7, POMT2, ASPSCR1, DTNB, C1orf216, LENG1, APEX2, RHOBTB2, NUTM2B, INHBB, TMEM161A, WDR70, FOXO6, MVD, NOA1, MOSPD3, TP53I13, SSRP1, MCOLN1, MLLT1, MPV17L2, TIGD7, SNPH, ANO10, EIF3D, SENP3, MICALL1, CADM4, PSMB2, ZNF696, ANXA11, RMND5B, TRIM39, F8A1, SLC43A2, RIPOR1, PIGT, DPP9, TCF3, VCP, PIGQ, MAPRE3, ABCD1, ILF3, DYNC2I1, ADCK2, RHBDF2, INSYN1, ARF6, HMG20B, TCEA2, PTP4A3, MAP3K7, CORO6, CD320, TMEM131L, EIF3C, H2AC6, MYADML2, TNFAIP1, DCLRE1A, TCF25, TAF10, SLC25A15, MARK3, CITED4, QSOX1, NFKBIL1, SNX12, MMP24OS, SLC38A12, B3GALT6, ANAPC2, ST6GALNAC4, TRAPPC1, ZFPL1, OTUB1, DKC1, ALG12, RNH1, TOR1B, APH1A, GNPDA2, NUPR1, CFAP410, MAPT, SLC22A23, CCT6B, HECTD3, NFKBIE, GRAMD1A, ACD, ZNHIT2, SLC39A1, NUDT14, CACFD1, ATP9A, FANCE, H2AC19, UBE2Q1, MYH14, ABCA3, PORCN, PRUNE2, CSNK2A2, TOLLIP, TCEAL3, PPP2R3B, PRR16, ENTREP3, DDR1, PLIN3, RFNG, SLC40A1, SYNC, TKFC, ESS2, SDF4, DNM2, NOMO3, GMPPA, LRRC38, PLA2G4F, FLOT2, RALGAPA2, NPLOC4, PPP1CA, FN3K, FAM50A, PCGF6, NCLN, SLC39A3, MCU, SLX9, TBL3, SH2B2, ATP6V0C, RGMA, GPR137, SIRT6, TCEAL4, RANBP9, ASB13, TRMT61A, PACS2, PRKACA, CRTC1, YY1, APLN, PLAAT3, GGA1, EXOC7, ABHD16B, BRD9, SLC25A10, LRFN3, SUGP1, ADISSP, DYSF, RPUSD1, SQOR, SMG9, TMEM25, CDK5, NAA60, FPGS, GSE1, AP1B1, ITPK1, HM13, ATP1B4, SH3GLB1, PPP1R11, CSNK1D, C8orf82, LRWD1, DNAJC5, ATG9A, PTK2B, EMD, FEN1, C12orf43, ARSG, DHX37, MANEAL, MACROH2A1, SARAF, CAPN1, IPO7, DHX34, ZNF428, SURF6, MTA1, ZNF598, LMO2, SNAP47, CC2D1A, GAA, CHMP1A, SLC27A4, PPM1G, KCNMA1, UBXN6, GBE1, ARL8A, PSMC4, ZFAND2B, CHML, POLR3H, CHRND, ANKRD13B, TBCB, GSK3A, EIF3I, SNX8, ATP6AP1, MVK, ENTR1, NCDN, MAZ, CACNG6, PSMD2, SLC2A5, CENPB, AGPAT2, HDAC3, KIAA1143, ANO8, NES, GET4, DAXX, CYP11A1, ABCG1, ASRGL1, RAB11B, RIOX2, MTCH1, CCNF, YIPF3, EIF2B2, HTRA2, SAMD1, H2AJ, GRINA, ZNF444, DRG2, TSC2, PABPC4, SGCD, KMT5A, POLD1, SLC39A13, FAM234A, ZRSR2, GART, RGL2, DNAJB12, IPO13, HS1BP3, PICK1, IL17RC, NAPRT, EIF5A, PPP2R1A, HRC, DNTTIP1, PHLDA3, RNF31, NELFB, EIF3CL, KLHL30, POLD2, CSTPP1, NEURL4, LSS, TMEM259, TUBA4B, SLC6A6, EEFSEC, ZBTB17, NCKAP5L, LYRM9, CYREN, CAMK2B, FLOT1, CTBP1, BIN1, RNF20, CD2BP2, PEMT, INTS11, NSFL1C, FAM120AOS, CLN6, SELENON, ADCY2, AGT, PLA2G4C, TRIM41, DNASE1L1, PRPF31, GLT1D1, NOC2L, VPS26C, HNRNPCL1, KIZ, GPAA1, TSEN34, ABCF2, EHBP1L1, PLXNA1, CYRIB, CFAP263, IMPACT, ATOSB, MSX2, RNF167, HOMER3, ATP13A2, HPS1, ARRDC1, ZFPM1, MAPKAPK3, MAP2K5, JSRP1, KCTD5, HMCES, KCTD2, JMJD8, ADPRS, DBNDD1, FAAP20, EFTUD2, EFCAB14, PREB, RETREG2, FIZ1, TBC1D25, PYCR3, JOSD2, TTC9, CHAF1A, H2AX, EML2, RNF215, AKR1A1, DNAJC30, WNK2, BBLN, PODXL2, MTG2, PTDSS2, SLC24A3, PPP1R37, GPR107, LLGL1, PC, SLC25A44, AP2A1, FRZB, UBTD1, F8A2, PACSIN3, MYBBP1A, STK24, LIN54, SGCA, WSCD1, COMT, NOMO1, EXOC4, DVL2, ZNF581, SMG5, TUBG1, AACS, MED16, GNPTG, NCAPH2, SEPTIN9, MCAT, ENDOV, CDKN2B, RFC2, NF2, TSPAN7, ARF1, NAPA, DALRD3, PADI2, TAF6L, CDK11A, RBCK1, GBP2, DDX19B, C11orf68, SLC35C1, ARMC6, DDX54, INTS15, APOM, RING1, SLC4A2, RAB1B, ZER1, FAM222B, SDF2L1, SYNGR2, TMEM177, GFUS, PGAM5, PHAF1, C6orf120, POLR1E, VARS1, AREL1, PHF19, WRAP73, RHBDD2, ZNF16, SHMT2, ULK3, MAPK8IP1, GTPBP2, WIPI2, H2AC18, ALDH1B1, AKT1, KATNAL1, AAR2, SART1, GAS6, GTPBP3, CEP131, CYB5R3, NHLRC1, ZNF524, TNIP1, SLC35A2, COPG2, BAG6, WASHC5, OGFOD3, GPATCH4, NNMT, TAF9B, KCNJ11, CARM1, GSS, TSEN54, SLC35E4, GMPPB, TRABD, EXOC3, SH3GLB2, NUP88, ELK1, HK1, ABCB10, DNAJB2, PDIA6, MYOD1, GARS1, PPP6R2, EEF1A2, OPA3, CNTFR, SZRD1, MCRIP1, ZNF414, CAMTA2, MARK4, NOMO2, MAP7D1, WDR74, MYOM3, MED24, LNP1, LSM12, STN1, AP3B1, UBE2D2, DAGLA, MAP4K4, FZD9, AMFR, DGAT1, CAPNS1, KATNB1, CTNNBL1, PHETA1, ARMC5, ZBTB47, ZNF197, P3H4, AP1M1, DYNC2I2, DGKQ, TRAF3, NHEJ1, SREBF1, LMNB2, MUS81, MIIP, EFL1, ZNRF1, DMPK, UBE2R2, ARSB, TRPC4AP, RCC1, MPPE1, G6PC3, PA2G4, TTLL12, HNRNPF, F8A3, AGAP3, TOGARAM2, PEX5, SLC35E1, C6orf62, PAFAH1B3, PDF, ZNRD2, PUF60, GRK2, CPSF4, PBLD, RXYLT1, BCL2L13, HDGF, TESK1, SIL1, HSD17B8, TNS3, SET, ZNF362, SIAH2, DDOST, MAGED2, PBX2, DCPS, GDI2, ANXA7, USP5, USB1, PRKACG, RNF19B, HDGFL2, AHCY, TOP2B, TEX261, PDLIM7, SETD6, ZNF787, BUD23, IL13RA1, HMGN2, ABCB6, ALDH3A2, TADA2B, RNF10, DGCR8, CARS1, ZNF496, TPRN, FAM89B, STK25, DOHH, RRP7A, CHST10, EID2, RIN1, PNKP, DYNC1I1, CDKN2D, MAD1L1, ARPP21, UIMC1, TMCO4, DDN, RUVBL2, RUVBL1, RER1, LARGE1, NRBP1, RNASEH1, ENTPD6, PTOV1, ASS1, PRKAR1B, INAFM1, TBC1D10B, ZBTB7B, AGFG2, HACL2, LRPAP1, RIC8A, PDCD2L, CHST12, NUCB1, KXD1, SPNS1, SMS, ME1, DMWD, TBC1D9B, TALDO1, MED27, BORCS5, PPP2R5D, ESRRB, ZNF185, DUSP29, CCZ1B, TPD52L2, FBXW5
Column: aging-12-102653-s004..xlsx-M3-Associated_HGNC_ID
Caption: muscle (Figure 1). Lists of all genes comprising each module can be viewed in **Supplementary Table 1**

Genes (962): ATAD3C, CEP131, LIN54, PACSIN3, G6PC3, DDX54, ATXN7L3, CORO6, DCLRE1A, JPT2, SZRD1, CHST10, LRRC38, HMCES, RING1, BUD23, DAXX, TADA3, NAPA, DYRK1B, CYRIB, RNPS1, MTG2, C8orf82, TBC1D25, GPATCH4, GDI2, DNTTIP1, STK40, CENPH, GPR137, ZFAND2B, SEPTIN9, RNPEPL1, HDGF, CRELD1, ADCY2, DGCR8, SNX12, PUSL1, TAF6L, MPPE1, PDF, NPLOC4, SARS2, ANO10, FAAP100, CCR10, CHAF1A, DYNC1I1, ZC2HC1C, AP2A1, SLC25A10, ALDH9A1, FOXK2, PYM1, SIRT6, CFAP410, RNF215, PAK4, CDKN2D, SLC2A5, MICU1, MYBBP1A, STK11, FAM50A, ACTR1A, INTS11, CDK11B, TRAF3, USB1, MVK, DNAAF5, CAMTA2, ELK1, ZDHHC1, ABCB6, ARHGEF37, SETD6, SQOR, ANXA7, PUF60, SMS, ASAP3, JOSD2, ABCA2, POMGNT2, MTSS2, LNP1, NAPRT, ATP6AP1, ARFRP1, GINS2, HACL2, SPDYE3, EPS15L1, AP3B1, DCTD, PDIA6, CERS1, FBXW5, PRMT1, SLC24A3, PODXL2, WDR74, ZNRF1, CPSF4, PIK3R2, INPP5K, RCC1, UBE2D2, PPP1R3F, COBL, NUPR1, HNRNPF, KIAA1143, APEX2, MANEAL, ZBTB7A, SNRPB, PEDS1, JPT1, ZNF197, GSR, PC, FZD9, SART1, GBE1, AAR2, RFFL, NUCB1, GNB2, CRTC1, TTLL12, MBD1, INAFM1, PPP1CA, CACNG6, SLC27A4, RIMKLA, APLN, TMEM177, RRP7A, IQCE, CNTFR, PPP2R1A, GSK3A, VPS26B, QSOX1, SELENON, GRINA, MICALL1, RFNG, MAGED2, SNAPC2, C11orf68, EML2, DKC1, MVB12A, MOSPD3, MACROH2A1, WIPI2, MCU, GET4, RIPOR1, BBS4, PHF19, KCNMA1, EEF1A2, DDA1, CUL7, PLA2G4F, LSM12, UNG, SMG9, VCP, SMPD1, IPO4, JSRP1, MSRA, ATG7, APBA3, AHCY, SCRIB, LYNX1, POLRMT, ZDHHC24, DHRS7, DAZAP1, GTPBP2, SMG5, HOMER3, SLC40A1, MAP2K5, PIGT, ALG3, SNX8, EEF2, ZNF16, MTA1, USP35, ANKRD13B, TEDC1, RABL6, PLA2G4C, PRKCSH, WNK2, H2AX, CDKN2B, PLXNA1, PPM1G, CIZ1, CCZ1B, DNASE1L1, EFTUD2, RBM42, DNAJB12, DTNB, FIZ1, TBCB, PSMC5, FAM89B, RETREG2, NMT1, ADRM1, OGFOD3, NHEJ1, MED24, VPS26C, FLYWCH1, ARMC5, CSNK1D, TOR1B, FLRT2, OTUB1, AP1B1, DOHH, YIF1A, MED16, RALBP1, AKT1S1, CSTB, MCOLN1, PPP6R2, TKFC, RAB11B, IPO13, FAM234A, SSRP1, SLC66A2, CSK, GARS1, UBAP1, RHBDF2, DYNC2I1, TNIP1, TRIM41, KIF1C, FANCE, ATOSB, NOC2L, MUS81, LRP3, TOM1, CTNNBL1, VOPP1, RAC1, MARCHF9, DAGLA, DDR1, HK1, DBNDD1, UXS1, PPP1R37, NINJ2, SLC25A15, DTD1, RABEP2, RAB11FIP3, USP5, CHRND, MMS19, MAP4K4, PEX10, YBEY, ARRDC1, PDCD2L, PSMB2, H2AJ, PLAAT3, NSFL1C, IMPDH2, TCEAL4, NOP53, CAPN1, ZNF703, ALG12, SLC43A2, CAMK2D, CD320, BIN1, SDF4, GGA1, DNAJC2, R3HCC1, R3HDM2, TRAPPC1, RHOT2, PRKACA, SLC35A2, EIF5AL1, RALGAPA2, INHBB, C6orf62, KIZ, SPNS1, MMP24OS, EFL1, MAPK8IP1, FAM53B, GRK2, RNF10, DNM2, ARPP21, ZNHIT2, CSNK1G2, TRMT61A, CHML, EPN1, DOK5, STK25, H2BC21, ASRGL1, ZNF865, TMEM102, DDX41, ANO8, KLC2, TMEM222, JMJD8, ZFPL1, WDR5, SBF1, OPA3, BORCS5, DPP7, RUVBL1, ZNF787, F8A3, LRFN4, FAAP20, EHD1, SLC39A3, ESS2, TBC1D10B, SMARCA4, CTU2, PKNOX2, GPAA1, IRF7, P3H4, CCNF, SCARB2, PHLDA3, CFAP263, ARF6, PBX2, YY1, ME1, FTSJ1, FPGS, HPS1, PEPD, RHBDD2, EEFSEC, RFC2, LYPLA2, PIGQ, TAF9B, SH3GLB2, DHX30, TEAD3, ATP13A2, DDRGK1, POFUT1, HNRNPCL1, ZGPAT, PLIN3, ESRRB, BMERB1, SCN1B, CSNK2A2, TECPR1, UBE2R2, PEX5, NOMO1, AARS2, SLC10A3, CACNG1, TELO2, YIPF2, IMPACT, TUBG1, ZNF496, PEX39, CLN6, NNMT, SLC25A44, NES, FAM120AOS, TCEA2, ANXA11, PHAF1, PCGF6, NFE2L1, GPC4, SLC44A2, NACC1, TMEM131L, MEF2C, EIF3I, FBL, RIOX2, GBP2, MYOM3, POLD2, BBLN, TBC1D22A, MBD5, DBNDD2, CTU1, CSTPP1, RIC8A, CHMP1A, POLR3H, LMO2, ZNF185, ZNF444, ITPK1, PICK1, ZNRD2, SH3GLB1, KLHL30, PTP4A3, MAZ, ZER1, PLEKHM2, PEMT, AP1M1, TSC2, CHST12, WRAP73, NDST1, PRR16, C1orf216, EXOSC5, C12orf43, MAPT, GLTP, ALDH1B1, MAD2L2, CARM1, MCAT, VARS1, YIPF3, TEX261, KATNB1, HSD17B8, VPS28, SLC35A4, DDAH1, MCRIP1, NUDT14, MAGED1, HDAC3, RNF19B, DDN, TBL3, EVI5L, ZRSR2, FIBP, CHID1, PREB, SMARCB1, DNAJC5, ARF1, UBXN6, PDAP1, ZBTB17, COMT, RNF31, NHLRC1, KCTD2, SLC22A23, TCF3, EMD, TPD52L2, DYSF, MYADML2, TMCO4, GPC1, SMYD5, TBC1D9B, PRKAR1B, EHBP1L1, SIAH2, TUBA4B, TRIM72, DECR2, SET, DEAF1, EBNA1BP2, CCDC137, DRG2, PPP4C, NLE1, LHPP, AGAP3, SLC35E1, EXOC4, TOGARAM2, ZDHHC5, ASS1, RNF20, HM13, LMNB2, MARK4, SGSM2, ASB13, FOXO6, RAB1B, LYRM9, MYOD1, RXYLT1, OGFR, CAMK2B, SYNGR2, SPATS2L, CNPPD1, CACTIN, STEAP3, MYH14, UCK1, MAP3K7, SLC35C1, SERINC2, BCL2L13, FBXO31, ABCB8, BRD9, DMWD, RAB40B, CITED4, POLR1E, ASPSCR1, DNAJB2, CDH15, ARSB, PTRH1, B4GALT7, C6orf120, NUTM2B, PSMC4, CDK11A, STK24, EXOC3, SREBF1, SLBP, ABCG1, ZNF219, LRFN3, SPINDOC, ARMC7, ZNF414, UBE2Q1, TMEM161A, SGCD, GSS, RPS6KA4, R3HDM4, ABLIM2, EIF3C, SLC48A1, HMG20B, FURIN, ABCA3, EIF2B2, DENND1A, RAPGEF1, MAPRE3, ERCC2, SMOC1, FEN1, FHIP2B, BLCAP, RNASEH1, PDLIM7, RNF167, GRN, DEDD, SENP3, NOA1, TSPAN7, FTSJ3, KHDRBS3, MTCH1, ZFPM1, AAMP, CDK5, INTS15, ENDOV, PSMD2, PAFAH1B3, HDGFL2, PTDSS1, CYREN, SNAP29, GLT1D1, SNAI3, PROB1, AGPAT2, PEX16, LLGL1, CTDP1, SARAF, SPATA20, SH2B2, COPS7A, APOM, SIL1, ASMTL, GMPPA, ADPRH, DMPK, KMT5A, CTSA, AGFG2, WDR25, NRBP1, SLC38A12, TOLLIP, GPR107, PNKP, SLC4A2, BAG6, GFUS, RNF166, DGKQ, FLOT1, KCNJ11, DMTN, ADCK2, MVD, UBXN2B, MMP15, RANBP9, ZNF362, EXOC7, NCAPH2, SRF, IL17RC, SNAP47, VIPR2, HGS, CSNK2B, ADCK5, UCHL1, ABCF2, HS1BP3, INAFM2, DVL2, KXD1, ANXA6, MROH1, PRUNE2, CYP11A1, SSBP4, MLLT11, MAP7D1, ZNF581, TALDO1, ATP6V0D1, NELFB, MSX2, GNPDA2, PSMD3, VAC14, PGAM5, MIIP, WDR70, RIN1, EIF3D, CYB5R3, AMFR, THAP7, TAF10, NCDN, RGL2, MBD2, TUBA4A, PPP1R11, ZNF524, DUS1L, DDX19B, TYW1, HAPSTR1, CARS1, TRABD, ADISSP, TSSC4, RBCK1, PPDPF, NFKBIE, DGKG, PBLD, EEF2KMT, BAP1, PACS1, GRAMD1B, MYG1, MED27, TP53I13, GRAMD1A, NFKBIB, EIF5A, TMEM184A, APH1A, PPP2R3B, ATP6V0C, FN3K, SLC6A6, MIER2, TRIM39, CC2D1A, ABCD1, LARGE1, CREB3, DYNC2I2, GNAS, DHX37, SNPH, ENTPD6, KCNT1, DFFA, PYCR3, FLOT2, TMEM259, SLC35E4, ZNF696, PTOV1, ADPRS, GAA, DGAT1, ZBTB47, CADM4, STOML1, GMPPB, ANKRD33B, TMBIM1, TTC9, SGCA, CLCN7, HECTD3, SYNC, PORCN, IGHMBP2, WASHC5, APRT, KLC1, GAS6, ZNF628, CENPB, ZNF593, SURF6, DPP9, INPPL1, FAM120A, MED26, PRPF31, SLC39A1, RABGGTA, NR1H2, PLCD3, CD2BP2, CACFD1, PIM3, SAMD1, GSE1, IPO7, EVPL, PTDSS2, POMT2, CDK2AP2, ANAPC2, SND1, NCLN, SDF2L1, MARK3, TMEM25, CCT6B, ALAD, RNF220, IL13RA1, TOP2B, SH3RF3, ACD, CHP1, CLPTM1, ABHD16B, JMJD4, ATG9A, DALRD3, AP2M1, GALNT2, RPUSD1, PA2G4, KATNAL1, BECN1, ARMC6, RUVBL2, PADI2, ZBTB22, BOP1, TPRN, SLX9, PPP2R5D, ARL8A, KREMEN1, CACNB1, LRRC56, RNH1, TRPC4AP, RHBDD3, LSS, ZNF428, GDF11, INSYN1, PWWP2B, IRAK2, ARSG, MAD1L1, TMED2, FRZB, ATP6V0E2, CRTAP, GNB1L, DVL3, YDJC, PLBD2, TSEN34, B3GALT6, HMGN2, DCPS, NCKAP5L, BCAR3, COQ4, ATP9A, ZNF598, NF2, YARS1, NUP88, DDOST, MLLT1, DNAJC30, NOMO3, TRAF2, NFKBIL1, WSCD1, PRKACG, GNA11, GTPBP3, PTK2B, RTL8B, DHX34, POLR3E, ATP1B4, MLF2, TSEN54, AKR1A1, UBTD1, POLD1, H2AC6, TBC1D17, NOC4L, IQSEC2, STX4, LRPAP1, TCF25, GART, AACS, ZNRF2, HTRA2, RMND5B, NEURL4, AGT, SERPINF1, ALDH3A2, ILF3, WSB2, TNFAIP1, ZNF213, UIMC1, ERBB2, PABPC4, RER1, HRC, AKT1, MAPKAPK3, SPSB3, CAPNS1, ADAMTSL4, TNS3, PTP4A2, TESK1, FAM222B, YKT6, TCEAL3, SCX, AREL1, ABCB10, TIGD7, SLC39A13, EFCAB14, COPG2, PACS2, ST6GALNAC4, NAA60, TYW1B, EID2, EIF3CL, SHMT2, PNPLA6, CTBP1, C6orf47, SREBF2, AP2S1, TPGS1, LRWD1, CHRNB1, KCTD5, TADA2B, STN1, ENTR1, LENG1, ZBTB7B, GNPTG, RHOBTB2, TMEM18, ULK3, DUSP29, PHETA1, POMGNT1, ENTREP3, SURF2, ANKRD9, SUGP1, FAM204A, RGMA, GPS2, MPV17L2, CDH13, BSG
Column: aging-12-102653-s004..xlsx-M3-Associated_Ensembl_ID
Caption: muscle (Figure 1). Lists of all genes comprising each module can be viewed in **Supplementary Table 1**

Genes (667): NAA16, PDE4C, ZNF280D, SETMAR, MSANTD2, SAP30, RNF207, SENP7, ECHDC2, TNFRSF19, ZNF546, CDKL3, CEP44, AMY2A, SREK1, NUP160, ZNF567, CEP78, ATG10, ZNF654, USP48, STK35, STX16, STK36, ZNF780B, IKBKB, MICAL3, ZNF107, CDC23, TENT2, MACIR, ABCA10, MAMDC4, OPHN1, UPF3A, LAS1L, SLC10A7, CAPN10, BCLAF3, PKN2, RBBP9, CAPRIN1, PAXIP1, VPS45, DIP2A, ZNF714, CREBZF, SPSB2, ABCC9, NUP42, CPSF7, WDR59, APBB3, OFD1, GCC2, RAB3D, ZFYVE16, KLF8, CDH23, KCTD3, TMTC3, ZNF7, SNRNP70, ANKRD10, POGZ, ZNF235, REEP1, PAQR3, SAMD9L, ZFYVE27, PPFIBP2, USP37, ITFG2, C3orf38, SPIN2B, RNF213, GOLGA8N, COG3, ZMYM1, KCNJ2, ZC3H11A, NR2C1, PVRIG, GAB3, TUBE1, RPA3, ARID4B, PAN2, MIPOL1, JKAMP, EML5, SWT1, ALG11, CAMKMT, PUS7L, APH1B, HOXB3, RAPGEF6, PPIG, SH2D1B, BTBD3, FAM156A, JRK, RBM48, SLC25A36, TIGD1, TMEM128, NKTR, EIF2AK2, ZC3H7A, MCTS1, TAPBPL, CPNE1, NRIP2, LINS1, MAP3K2, ARHGEF25, DHX58, GTF2H2C, FAM8A1, CCDC32, CTDSPL2, SUPT3H, XRCC3, ACAP2, CEP290, NNAT, CFLAR, PXK, ZNF417, INTU, ZDHHC21, SLC18B1, GTF3C3, SFR1, TENT4B, UTY, SLC25A45, ZNF84, PIK3C2A, SLC25A29, TRANK1, DNHD1, ANAPC7, CEP57L1, TRMT10B, PLCG1, LMLN, NIPA1, KLHDC1, CCDC121, SPIN3, SLC25A28, TTC14, SPOUT1, PARN, PGS1, ATM, COL27A1, DUSP11, SH3YL1, DCAF10, CDK13, ZBTB11, SLC8A1, GARRE1, TMEM218, HMGB2, ZNF544, NECAP1, ASTE1, DMRTA1, ST7L, ARHGAP32, EFHC1, TRIM52, NAV1, FMO3, HMBOX1, PYROXD1, TDP2, ZNF224, SYTL3, ZKSCAN8, TTC17, ANKRD13C, CXorf38, AGAP6, ZNF605, TBCEL, NUP43, GARNL3, PLAGL1, ZNF785, GPRASP1, NMRK1, KMT5B, LRIG2, ZNF234, DCUN1D4, TSEN2, USP40, SP1, GOLGA6L9, ZNF518A, THUMPD1, TGDS, ZNF441, RTTN, PPP1R12A, MPHOSPH9, THOC2, METTL3, TAF1, CCDC14, ALG10B, AGAP5, SEC16B, ZNF286A, C2CD5, CEACAM19, SPRY3, ZNF451, PAN3, RFX3, ZC3H14, ZBTB25, POT1, ZSCAN25, ZNF10, BMPER, ZBTB1, RNF217, PLPP5, GABBR1, GK5, MON2, WASHC4, RBM6, MYO6, ASAH2B, C1orf162, ZNF226, ZMAT1, SAYSD1, RAD54L2, CASP2, IFT80, ZFP3, DNAH1, MAP3K13, COL4A5, CFAP44, ANKRD36, CARF, SASH1, ZNF320, FNDC3A, ABITRAM, RIC3, ATF2, POLE, SLC35A1, EXTL2, ANKRD52, TCHP, CLK2, ZNF175, SF3A3, HSPBAP1, TMEM63A, LMBRD1, ZNF440, ABCA6, ATG16L2, EPOR, TIA1, RFC5, UNC13B, GOLGA8A, FAM76B, KRABD5, DPH7, FGFR1OP2, ZNF791, ZNF155, TRIM33, WSB1, NRBP2, MINPP1, ANGEL1, NPAT, BROX, SRRM2, KLHL11, GGCX, ZNF564, WDR27, DOCK3, ZBTB33, RAD52, PHF8, STAG3, ORMDL1, NXF1, U2AF1L4, MALT1, ADCY6, MFSD8, PHIP, AMY2B, TANK, VAMP1, FAM234B, FKTN, GOLGA8O, TRAPPC2, ZFP14, FRA10AC1, DMXL1, DTX3, SERINC4, SEPSECS, CLK4, WDR48, USP6, MLLT10, PLCB4, ZNF721, DENND2C, SLC35A5, TMCO6, ETNK1, FCHO2, AGAP4, POLI, ZNF484, DNAL1, TPCN2, EBPL, ZNF268, ZNF112, LOC102724117, NHLRC3, MCM8, CCP110, ZNF3, BRWD3, HECTD4, RBFOX2, GTF2H2, RASA2, NDST2, FAM161A, EXOSC8, LUC7L3, DCAF17, RRAGB, ITPRID2, AGAP9, SLC61A1, TMCO1, MLH3, GTF2H4, CCDC66, POLR3F, TMED8, GATAD1, HIF3A, ZSCAN9, KIF27, KIN, PCGF3, CCNL2, CHKA, TRO, GEMIN8, RFWD3, TMEM254, ANAPC4, AMIGO3, UNC119B, ZNF514, SMPD3, COL4A4, TTC23, ZNF333, CAPRIN2, COL7A1, GOLGA7B, DCAF16, EXOG, ERMARD, FAM156B, TARBP1, MESD, GREB1L, TTC31, GOLGA8R, ANKRD44, TUBD1, ZNF83, EMSY, ARL17B, MYO15B, ZNF552, AMY1A, ALS2CL, RBM5, ARL17A, IFT172, C4orf33, COL28A1, ZNF267, CNTRL, DSN1, NKAPL, LUC7L, SUDS3, CEP95, TP53INP1, FAIM, PIGL, ZNF37A, EBF3, ARRDC3, TRIM13, ZNF461, L3MBTL1, CADM1, CYP2R1, GABPB2, SUPT7L, CENATAC, MEGF10, CILK1, GOLGA8B, N4BP2L1, DTWD1, WDR91, VPS54, RAPGEFL1, ADCY4, GPALPP1, MYSM1, ZNF589, DMTF1, INTS8, SAXO6, TRIM66, IL17RB, PAAF1, AP4B1, NUP85, MED23, DNAJC18, ZKSCAN7, ARFIP1, RBM4, ZNF24, ITIH6, LGI4, RSKR, ANKS1A, PHC3, CAND1, NISCH, USP3, AMY1C, RNASEL, MCM6, SLC25A17, NEMP1, ZGRF1, AVIL, EPB41L5, MATCAP2, MPHOSPH8, LSM8, SRSF11, SNX1, EMC10, ATOSA, CDK19, SETD5, ZNF692, MED8, ZNF248, RBM25, SPDYE6, APOD, VCPKMT, PWP1, ZNF841, ARGLU1, KAT2A, SENP1, CMSS1, OGA, ANKRD49, CLK1, ZNF471, BDH2, SLC30A7, ZNF100, PDE5A, PRPF3, ZNF211, ADCK1, PPP1R3E, WDR83, USP9Y, ZFP28, PMS1, ZNF140, ATXN3, ATXN7L2, ZNF337, PRDM10, ZNF662, RBM26, RWDD2A, SLC4A5, RMDN2, BLZF1, ZC2HC1A, ZNF793, SLC35B3, SEC22A, ELK4, TMEM80, HNRNPU, ZNF780A, SMC6, TMEM260, GEN1, MYO5C, ZNF765, ZNF565, ZNF331, ZNF493, RWDD3, NFE2L3, OBI1, TMEM220, CCNT2, NINL, NUSAP1, STRBP, ZNF160, CAPS2, ACSL6, NICN1, PLPP6, ZNF512, GPATCH2, TAF1L, ZNF397, ZNF879, SREK1IP1, WDR89, ZNF92, INO80D, RELCH, FNBP4, EPB41L1, UFL1, SMARCAD1, PTPRD, ZNF700, NPHP3, INVS, LMBR1L, KRCC1, POU2F1, LTN1, EXOC1, STARD9, TBL1XR1, AMT, DHRS3, CSAD, TMEM39A, PRICKLE4, LIMK2, COX18, FAM184B, PNISR, METTL17, NASP, ABCD4, NR2C2, KBTBD6, USP49, SRRM1, ANKZF1, GOLGA6L10, NIPAL2, VPS4B, TRMT44, ZNF81, BET1, ANKAR, VPS36, PLEKHA8, STAT2, ZNF195, ZNF638, ETAA1, MTX3, THOC1, FAS, COIL, PTBP2, PROSER1, CCDC82, OSBPL7, TMEM135, SCAI, ZSCAN30, PDCL, DNAJB14, CSPP1, MASP2, LCLAT1, RNPC3, INPP5B, ARL10, HACE1, SFXN5, CHD9, ZBED8, ERBB4, NAPB, ZNF449, AASS, COL4A3, RBM33, UBXN7, ATAT1, SHPK, AMY1B, KDM5D, BTAF1, AKAP10, MRE11, FUBP3, TUG1, PRPF39, LENG8, HYCC2, ABCC5, FAM111A, MDM4, RSRP1, STIM2, BAZ2B, DHX35, FRS2, RBMS2, DENND11, ABCA9, OSCP1, GOLGA6L4, ZNF251, ZNF264, WDR11
Column: aging-12-102653-s004..xlsx-M4-HGNC_gene_symbol
Caption: muscle (Figure 1). Lists of all genes comprising each module can be viewed in **Supplementary Table 1**

Paper: PMC6977671 (part 2 of 10)
